Paper: PMC7979715
Gene lists read by software from the paper's tables and supplementary files (Rummagene). Names were converted to human gene symbols, whatever the organism studied; row order is not kept.

Column: 41467_2021_21960_MOESM5_ESM.xlsx-Feuil1-Gene_name
Caption: performed immunoprecipitation (IP) with a pan-citrulline antibody and analysed precipitated proteins by mass-spectrometry (Fig. **2**)  Supplementary Data 2
Genes (723): MAGEA4, RPS20, PPL, RAB5C, CCT3, SLC25A5, SNRPD2, PTGES2, DDX3X, SNRPD1, PFKP, RPS18, RAB2A, SNRPA1, MCM3, AGPS, VPS35, EEF1D, RAB21, MAGEC1, RAB5A, TPI1, PSMD14, MYO6, EZR, ERH, MYL6, ACLY, LRRC47, EIF5A, RPS4X, RPL22, ACTG1, DECR1, MLEC, ACSL1, RAI14, CSRP2, VAT1, PSMC6, VIM, DRG1, BPIFA1, PSMB7, COPB1, APMAP, NPEPPS, G6PD, PHGDH, NONO, ANXA4, PIR, RPLP0, RALY, SERPINB4, VARS1, TUBAL3, RFC4, PCMT1, DAZAP1, RAB10, RTRAF, SCRN1, NQO1, SUB1, ST13, MDH2, RPS11, BAG2, ANXA2, CALML5, DSP, PSMC3, IPO7, RFC2, TFAP2A, ATP6V1A, TUBB8, YWHAZ, SND1, SERPINB1, ARPC2, SLC1A4, HSPA1B, HNRNPA2B1, ATIC, ARPC3, GART, PSMD11, LRPPRC, GSDMA, DNAJA2, PTRH2, ACO2, DNAJB1, H1-5, PPP2R1A, CBR3, SERBP1, PLIN3, COPZ1, PSMC1, USO1, FABP5, PPT1, TOM1, NAMPT, SF3A1, HNRNPDL, XPOT, SDHA, RRAGC, CAPZA1, CCT8, EIF4A1, GANAB, IFI16, LDHA, A2ML1, TIAL1, SEC22B, CANX, SEC24C, LRRFIP2, CSNK2A1, MMP9, ALDH18A1, EPPK1, STIP1, DBNL, FASTKD4, HRNR, RPS19, ASAH1, MYDGF, UGP2, HBB, CYCS, CPNE1, EIF3I, DEFA1, APEH, RPL7, GLO1, TFRC, ACTB, MYL6B, COPE, RAB8A, ARF3, TUFM, MSN, MPRIP, LARS1, YWHAH, PSAT1, RAB6B, MYL12B, ENO2, ACTN1, PA2G4, PPP1CB, RPS24, TSLIG3A, ELAVL1, ACTC1, UPP1, DDX18, FKBP4, PRDX3, HMGCS1, LCN2, CAPZA2, GMPS, SSR4, PMEL, GCN1, MTHFD1, OAT, RBM39, TUBA1C, UBA1, MPO, STXBP1, RANBP2, CASP14, LAMP2, CACYBP, NES, SEPTIN9, ACSL3, PSMD1, MSI2, HYOU1, PUF60, TPP1, NPM1, RPN2, XRN2, SNRPB, AK2, RPL9, ABCE1, HNRNPA3, SET, CALML3, HNRNPM, FLG, ADSL, RCC1, SFN, H2AZ2, SAR1A, CDC37, CFL1, RAB18, SLC25A6, MCM5, CS, SUGT1, ERO1A, PPP1CA, HBD, IGF2R, RPSA, DMBT1, GPR143, LGALS7, DCTN2, DDX39A, EIF3E, RPS13, TIMM44, ACTN4, EIF3L, COPS5, DARS1, RPL27A, TXN, PNP, RTN4, S100A9, RANBP3, STX7, CCT6A, ALDH1B1, TFAM, KPNA2, ECM1, PRDX1, EIF3B, FLII, ALDOC, SEMG1, SDCBP, ALYREF, UBE3A, CDK1, MYO1E, TARS1, YWHAQ, ALDH2, HSPA8, ARPC4, EIF2A, HSPD1, ATP5F1B, NUP155, PSMA2, SLIRP, ARHGDIA, IDH3A, GDI2, PIP4K2A, HNRNPH2, CKB, PREP, AIFM1, LIMA1, NUDC, ACTR1A, TAGLN2, HK1, FLNA, PSME2, HSD17B10, GAPDH, RPS8, S100A14, PABPN1, ATP6V1C1, PRDX5, ILF2, PKP3, HPDL, SLC3A2, CTTN, RPS25, TRAP1, ARPC5L, CST2, HADHA, RPS26, SERPINB12, PSMB5, DSC1, SERPINH1, DDB1, SHMT2, PHB2, LCN1, TPRN, PKP1, DCD, PGD, MAT2A, YWHAG, PNPT1, SNRNP40, HNRNPAB, ETF1, PRXL2A, ALDH7A1, PEBP1, ATP6V1B2, PSMC2, YWHAE, CLIC1, TRIM28, CTAG1A, TYMP, CCT5, PCBP2, DLST, PFKL, TUBB, TPM3, RPL18, PSMD12, HSD17B4, LCP1, ANXA6, MIF, SEPTIN2, PKM, ANXA1, SNRPD3, PRDX2, RPL23, GSN, HSP90AA1, ERP29, EIF3D, HNRNPL, DDX17, PPP1CC, CSE1L, SF1, NOMO2, LTF, PGM1, POLDIP3, EIF4G1, PSMC5, SCAMP3, S100A11, CLTC, RPS7, NAP1L4, MCM4, RPS15A, KHDRBS1, RPA2, HNRNPD, ECH1, RPL7A, HAL, HSPA4, ECHS1, IPO5, NIT2, HSPA5, SERPINB13, CTSG, NAXE, MTHFD2, RTCB, POF1B, CSTB, APOA4, IMPDH2, CCT7, GSTO1, PLEC, EIF3CL, GPI, PSPC1, SOD2, PSMB2, RPL38, RAB6A, PSMA4, CSTF3, TUBB6, LAP3, GIPC1, CTSA, MCM2, RPS5, FGG, PCNA, RTCA, ARPC5, U2AF1, HNRNPF, SERPINB3, TARDBP, PRKDC, TUBB4B, AP2B1, EEF1A1, PSMA7, HACL2, RAB1A, SORT1, ATP2A2, GOT1, A2M, WDR1, NAP1L1, CYB5R3, GRWD1, ACTBL2, PGK1, H2AC20, PFN1, LMNA, RPS16, PGAM1, AHNAK, YWHAB, XRCC5, ACAT1, MYH10, SERPINB5, EEF2, ZG16B, XPNPEP1, RBM14, DNAJB11, RPN1, LRRC59, SNRPA, SNCA, PFKM, PSMB3, MYO5A, IDH1, GGCT, RPS6, DDX5, FKBP1A, CNN3, MYO1C, FASN, DBN1, HSPH1, KPNB1, LDHB, RPS14, TYRP1, PSMD13, ALDOA, HARS1, KHSRP, U2AF2, TMOD3, AZGP1, FUS, PSMB1, FLNB, CBX3, PDIA6, MAPK1, SEPTIN7, C4A, CNP, TCP1, SRPRA, VCP, CTSD, PSMA6, COPG1, MCM7, PSMD2, EEF1B2, HNRNPA0, RPLP2, RPL31, C3, EIF2S1, CBR1, HNRNPU, RUVBL1, HADHB, PSMD3, ILF3, HSPE1, IQGAP1, MATR3, IVL, PSMD8, RPS2, NARS1, PABPC1, CSTA, RAP1B, RACK1, PRDX6, HNRNPA1, HNRNPR, MRPS7, PPIA, MYH14, RNH1, CHTOP, NDUFS1, CAND1, GSTP1, DSG1, HPGD, CKAP4, TPM4, AMY1A, SERPINA1, TUBB2A, PLEKHA5, CAPZB, PARP1, CCT4, CTNNB1, PLOD1, HK2, RRBP1, RUVBL2, EIF3F, RPS4Y1, TALDO1, DDOST, AHCY, CCT2, ARCN1, RPS3, RPL12, EIF3G, C1QBP, CALU, HBA1, MDH1, EIF4A3, PEPD, PYGL, SDF2L1, BLMH, HNRNPH3, CAD, HNRNPK, HSP90AB1, H2BC18, ANXA5, RARS1, GLB1, RBM26, DDX39B, G3BP1, NACA, DNAJA1, SF3B1, SF3B4, PRDX4, ARG1, PPIB, HSPB1, VCL, RANGAP1, UBA52, CORO1C, GRSF1, S100A7, SPTBN1, PSMB4, P4HB, RPL24, MSH2, XPO1, SFPQ, PSMB6, H4C1, SSBP1, AARS1, HP, RAB7A, PCBP1, RPS3A, SNX1, XRCC6, GPNMB, TGM1, EIF3M, PDIA4, RAN, APOA1, CALR, EWSR1, ADRM1, NOL7, ACTR3, ARPC1B, RAB11A, SF3B3, ACOT7, DSC3, RPS10, SEMG2, FGB, TKT, MYO1B, GDI1, KIF16B, API5, ETFA, RPL6, RPA1, MYH9, NUCLEOLIN, SF3B6, FH, GNB1, DHX15, GOT2, JUP, SORD, ENO1, EEF1G, RDX, H1-2, NME1, ARF4, GGH, NCCRP1, IL36G, S100A8, PSMD4, ATP5F1A, RBBP4, RPL28, TLN1, AP1B1, HSP90B1, YBX1, GBA1, DLD, HNRNPH1, RAB35, TMEM33, STAT1, COPA, UCHL5, EIF2S3, GLUL, LAMP1, TGM3, LYZ, CPNE3, RBMX, ACTR2, EIF6, PIP, TUBA4A, PLS3, PRMT1, TUBB4A, FUBP1, MUC5B, RPL11, DPM1, CST4, HSPA9, ANXA11, PRKCSH, PSME3, HP1BP3, RPS21, MYO1D, PDIA3, CSDE1, PDCD6IP, DPYSL2, BLVRB, GNPDA1, PSME1, ALDH9A1, DHX9, XPO5, PAICS, PTBP1, ANXA3, RAB1B, NANS, MYO18A, HSPA6, RPL13, GLRX3, RAB32, UGDH, TF, FLG2, TXNDC5, UBE2N, MYO10, SYNCRIP, ATP1A1, HNRNPC

Column: 41467_2021_21960_MOESM6_ESM.xlsx-Oligonucleotides-GENE_ID
Caption: A list of oligonucleotides, antibodies and resources can be found in Supplementary Dataset **3**  Supplementary Data 3
Genes (10): CNTFR, THY1, PADI1, PADI3, PKP1, CHD3, ATP2B3, ATP1A3, RAC2, CHD4

Column: 41467_2021_21960_MOESM6_ESM.xlsx-Antibodies_and_resources-SiRNA
Caption: A list of oligonucleotides, antibodies and resources can be found in Supplementary Dataset **3**  Supplementary Data 3
Genes (6): PADI1, CTRL, PADI3, CHD4, MITF, CHD3

Column: 41467_2021_21960_MOESM4_ESM.xlsx-CHD4-up-Gene_name
Caption: did not affect CHD3 expression as measured by RT-qPCR and confirmed by immunoblot (Fig. **1**)  Supplementary Data 1
Genes (699): OR14I1, S100A2, GLIS3, SEBOX, SERPINA1, GRHL3, CPA2, C1orf226, FRAS1, GPAT2, WIPF3, KIF1A, TENM1, ITGAM, MPP4, NTRK1, ZPLD1, RBM46, ARHGAP23, PRSS56, TP53I11, PLEKHG4B, PIWIL2, CAMK2B, PPL, PRR9, CHRNA6, RAB44, MYEF2, NALF2, PTH2R, PNMA3, SNTN, CPED1, KCNJ4, MATK, C3orf80, CD160, CHRDL2, USH2A, ZNF853, DNAH11, GNLY, GBP6, SLC1A2, C16orf96, DCPH1, OMG, KLHL6, DPEP1, IGF1, FAAH, PLEKHA7, GPR61, ABCA4, DNALI1, DRC1, DAPL1, PGBD5, SPATS1, SYNC, PTPN6, TMEM59L, COL8A2, SERPINF2, PMAIP1, LAPTM5, GAS2L2, PDE6G, SH2D4B, MPZ, CPA5, MCHR1, CD22, DYSF, SPTLC3, GM2A, APLN, TMEM64, ABCG8, PRICKLE2, KALRN, PITPNM3, SULT1C2, KRTAP19-5, MRGPRX4, PAGE4, PAPPA2, ITK, CYB561A3, SPOCK2, ATP1A3, CABP7, ARF4, ARSI, CYP19A1, MBOAT4, RASGEF1B, TAGAP, APOE, PLPP2, IL12RB2, TTLL9, EML6, NOSTRIN, CA9, C2, FA2H, ANKRD30B, ITGAX, SLC2A4, MYEOV, ATP8A2, LRRC7, HYAL1, MFNG, THPO, GSTA3, INAVA, GAL3ST2, UROC1, PLEKHA4, LPXN, TOR3A, PRRG1, HFM1, SQOR, DGKI, CSF1R, UNC13D, PI4K2A, MAGEB6, IL1RAPL1, PCDHGC5, GULP1, BGN, ADCY10, CCDC69, SERPINB9, VCAN, CD248, SMIM9, GPSM3, ADAMTSL1, ERVV-2, HHAT, OPN5, ADRA1B, CTCFL, ATP6V1C2, GEM, ABTB3, PAK3, GRIP1, MYL2, JDP2, C20orf141, DRP2, ALPL, SLC25A18, CDC42SE2, UNC5CL, SLC13A3, ANTXRL, PRF1, VWF, UCN2, WNT2, C4A, IL23R, FCGR2B, PLD5, PSG9, CCL18, CADM4, RDH8, BTK, PKLR, SLC17A8, SFTPC, IL13RA2, GRB7, IL1R2, MAGEC2, MMRN2, GFAP, TMEM125, HR, RAC2, ZNF385B, PNMA6A, SLAMF7, DACH2, LRAT, BHLHE40, PIPOX, CSF2RA, MYORG, ELFN2, OTUD1, ARHGAP15, C1QTNF3, GALNT18, STKLD1, PDIA2, PHYHIPL, SPATA31A6, RPGRIP1, DNASE2B, SCUBE2, SASH3, LEKR1, ANXA9, ARL4C, OLFML1, SLIT3, LAMA3, TEKT5, SAT1, ACAP1, CEACAM1, COL14A1, ZAP70, DGLUCY, ATP2B3, TNS1, NIBAN1, CCDC50, FAM110D, ODC1, JPH4, AFF2, LCN1, FGFR3, SMIM45, GPR132, RASGRP2, TOX, RYR1, PMFBP1, DIO2, CHODL, PAGE1, TMEM74B, SPACA3, NOL4L, MAPK8IP2, COL6A3, SLC5A1, DOK3, ERFE, SLC38A8, ANPEP, ASIP, DUSP26, CDH5, VWA2, TRPM6, FRZB, INHBE, DLG4, GMFG, RASGEF1A, VNN2, MMP9, TRIM61, CRYAA, MYOZ2, SCUBE1, MCAM, CPNE9, UBXN10, DDO, USP44, ITGBL1, ITGB7, TMEM151B, TRERF1, TGFB2, BOC, GPR173, SLC25A16, SH2D3A, CTSZ, ADAMTS16, KRT23, ATP6V0D2, GIPR, DRD2, DOCK3, PCCA, SPTA1, GIMAP5, TACR2, OR7C1, SMIM13, SP140, PYGM, NECTIN4, CSF1, ATP1A4, SELENBP1, TEX19, SMIM24, CAMKV, LAMP3, ZNF560, SULT1A1, P4HA3, PDZK1, CYP3A7, MAPK10, SPINK1, SYNGR3, DKK2, RYR2, SMPX, SPATA31C2, ATP2B2, CACNA1G, ANKUB1, DOCK2, GLDC, HPCAL4, GRID1, SLC25A44, RNLS, SOHLH1, RBM47, SIGLEC9, TFF2, COL17A1, SPP1, TKTL1, GPER1, PADI3, HCLS1, NAALAD2, TMEM232, CDH7, HOMER3, MYRF, PIGR, TMPRSS3, DNER, SLC44A4, USHBP1, SNCG, TEX13B, STON1-GTF2A1L, CADM3, DCT, TIE1, TGM2, EXOC3L1, PRLR, KLHL30, WNT10A, GLRA3, RASEF, CRLF3, PTPRR, RELN, GPN3, SORCS3, SRL, ADHFE1, GPRASP3, GPRASP2, HTR3B, TIMM17A, LYPD1, AGAP2, LRRC3, SGIP1, RGS2, CNTNAP1, DES, WFIKKN2, DCAF12L1, PDGFRB, GPX3, SLC25A42, TTYH1, PRSS36, MAL, SHE, LYG2, GZMM, ZNF541, NCF2, TMC8, SLC6A12, PLIN4, OGDHL, ICOSLG, MAGEE2, CES1, CAMK1G, BFSP2, CIMAP1C, KCNK3, PCDH1, ACCSL, CLEC2L, CD34, SDR42E1, CACNA1S, MUC4, CFAP65, GALNT15, KCNAB1, SPON1, MYOZ1, OR51B5, ABCG5, KDR, AGPAT4, KCNJ12, KCNK9, CCDC152, FXYD6, MMP8, SLC44A3, SYTL5, SUSD1, ZNF280A, AZGP1, CARMIL2, CLIP4, PDE6B, SLC24A2, SLC34A2, TMC1, PAEP, COQ10A, PLCB2, SIM1, HNF4A, FES, ELAPOR1, TRIM6, TNRC6A, RTL9, MROH8, ALDH1A1, TXLNB, MAP7D2, OAS2, EVC2, IGFN1, RASGRF1, RASSF5, KCNJ15, SLAMF8, BTLA, ZNF48, CALU, MEI1, KRT79, CYB561, SPATC1L, ACVRL1, FHIP1A, DYNLT4, GDPD3, NDRG4, SLC30A2, CRTAC1, CTSK, CYRIA, TENM4, DHRS2, TPD52L1, TAFA2, PSG4, FKBP6, GADL1, GOLGA6L7, CXXC5, TEAD2, HTR1D, PTPN7, TGM5, NAT8, FHAD1, RFX4, IL2RB, SCRT1, LRRC43, MAP3K15, FMOD, DNAJB13, IL24, CNTFR, TUBA4A, CD79B, POPDC2, CCR7, PLLP, C5AR2, HTRA4, ADGRB1, PTPRN, WAS, PEAK3, TNFRSF1B, OLIG1, PKP1, ACTR3C, LELP1, PRSS38, TMSB4X, RCOR2, CRYAB, AGXT2, YPEL4, BEX1, TEX14, FILIP1, ATL1, CCDC146, TRPV4, EPB41L4A, ADGRF4, ITGAD, HPGD, LONRF3, IFNGR1, IRF8, ANKRD1, ME3, CCRL2, CTF1, PLB1, GPR4, NCALD, MAGEA8, NDUFC2, ESR1, RARRES1, DSC3, TMEM139, TMEM65, VAMP8, CA12, MUC12, SLC5A10, FCGR2C, VASN, CACNG4, CD4, ADGRG3, CFAP92, HSPB2, STAC, SH2D1B, ALDH5A1, BST2, PRSS33, RTL5, ADPRH, VIL1, RPL3L, CSPG4, PLA2G3, DSP, CD177, IER3IP1, WDR72, GAPDHS, GNA15, CHD5, RAB37, CATSPER1, ADGRG5, NAT16, SEMA3F, ASCL1, AVPR2, TCN1, KRTAP5-10, RASGRP3, FER1L5, IL23A, GRM1, CEND1, GAL3ST1, C4orf46, ULK4, TSPAN1, SLC38A5, ARHGAP9, AOX1, PGAM2, TENT5B, MS4A7, GLIS1, TMEM86A, GSTM2, SCN1B, GPR85, BEX2, ZNF629, INPP5J, INPP5D, RASSF4, HERPUD2, CPNE6, C16orf89, CNKSR1, KCNJ3, LRCH2, CD19, SULT1A2, MOSPD1, CTLA4, KRTAP5-2, TRIM72, KEL, C2CD4C, ZNF844, SELPLG, HTR3C, PPY, GJC3, UCHL1, CRB1, ITPR3, ZNF385A, AMHR2, TMEM132B, ICOS, EPHA10, RGS1, PROM1, SCG2, FCER1G, MAGEA10, ALDH1A2, CFAP43, P2RY2, WSCD1, MAPK13, RINL, IL7R, CD52, TMT1A, MST1R, OTOA, SEC14L6, CNN1, LHFPL1, CELA2B, CACNA2D2, CFAP251, PRL, LGI4, SIGLEC15, IP6K3, GARIN1B, REG3G, SERTAD4, RBP4, S1PR5, CD244, KCNJ10, COLEC11, CST2, ADCY5, EXOC3L2, DNAJA4, NLGN3, ZNF114, RAB26, CHRNB4, THY1, LRG1, LIN28A, C8G, MFN2, FGGY, PIK3R5, PTGDS, C17orf67, SCN5A, MPP7, DENND1C, C9orf43, LRRN4CL, SIGLEC1, SNAP25, ARHGAP30, TMEM255A, CD5L, C2orf78, SERPINH1, PADI1, PIANP

Column: 41467_2021_21960_MOESM4_ESM.xlsx-CHD4-down-Gene_name
Caption: did not affect CHD3 expression as measured by RT-qPCR and confirmed by immunoblot (Fig. **1**)  Supplementary Data 1
Genes (315): DOK1, IFIT2, TBX2, VASH1, CCDC167, HCN2, BACE1, IL17RD, NECTIN1, C1QL1, DRC3, MLLT1, PTPRZ1, DBNDD1, LHX6, MTMR11, KLK2, WDR17, PARD6A, RARG, GNAZ, TMCC2, IGDCC3, GMEB1, ULK1, INKA2, PCDHGA7, C2orf81, RGP1, MARCKSL1, BRSK2, DGAT2, PHOSPHO1, MEX3A, SH2B2, E2F2, TEP1, PPM1J, UBQLN4, MOCOS, LAMA4, RSKR, PPP1R16A, RFX2, SBK1, ZNF333, CHST6, SLC5A6, MNS1, BTN3A3, SOCS2, NBPF12, S100A11, TRIM45, BMF, AJM1, ATP6V1E2, PCYT1B, MTA1, HLF, ANG, PTCH1, SYP, RNF41, LRRC27, WWC1, FOXD2, AMZ1, ITGA2, PCBP3, SYT11, TUBB3, JUN, SCD5, VEGFC, PCDHGA10, H6PD, PPP1R11, RNASE1, ZNF287, ZNF239, IER5, PPM1F, LLGL2, ENTPD5, TESMIN, SLC1A1, ZNF285, PLAGL2, SKIC2, ZNF624, C1QL4, DNAAF3, OLFM1, MARVELD1, TERT, ANO8, TRAF1, TSLIG3C, MICAL2, PCDHGA6, IFI44, ADCY2, EMILIN3, FRG2C, ZFP14, BARHL2, TRIB2, BSN, IGFBP5, SLC24A4, F2RL3, ATP8B1, ENTREP3, SEMA6C, LZTS1, CABP1, JOSD2, RUBCNL, SMAD6, PANX2, MAP2, PLEKHG4, CNIH2, GNPTAB, MINK1, NBPF3, LY6G5B, ZNF589, ERI3, SULT1A3, NUDT17, DCLK2, TBC1D17, SAMD15, RAB39B, NPRL3, RABGGTA, STOX1, TPBGL, TUBA1A, MAPKBP1, TNFAIP1, GNG2, THEM6, ENHO, CHD4, BLCAP, ESYT1, ZNF341, CPN1, FAM241B, SULT2B1, DIXDC1, SYTL3, NRL, SCARA5, MTHFSD, KLF17, CARMIL1, DLX2, ADGRL1, DUSP18, UBE2D4, SLC35E2B, WNT2B, FABP7, MON1A, ZNF219, CCDC159, CHRNB2, DTX4, FBF1, IRAK1, GRAMD1C, CDK5, ACOT13, CECR2, C7orf25, MAP2K6, ITGA11, MANEA, PCDHB2, NPTX1, FAHD2B, PRSS53, PCDHGA12, TMEM108, IRF9, VIPR1, OTUB2, LRRK2, SERPINB2, ZNF32, ARFGEF3, ELOVL3, EXD2, MBD6, B4GALNT1, DMTN, SMO, KIF26B, TYSND1, NFKBIZ, STRADA, DYRK1B, PCDHGA9, ZFP28, BTN3A1, RIMS3, MCRIP1, COL22A1, ZMYND10, TTLL4, ZNF300, CBX2, BBOF1, DACT1, PCOLCE2, RNF207, RLBP1, POU3F1, NBPF15, ARHGAP44, COL13A1, ZNF699, KCNH4, MORN2, ULK3, KIAA0319, ANGPTL6, CCDC92, GPR158, ZFP69B, ZNF524, ZNF184, STPG1, DEPTOR, SHROOM4, F2RL1, IL4R, TTLL1, GOLGA7B, GABRA5, SOBP, B3GALT6, ZNF768, PER2, BTN3A2, SPAG8, CASS4, ARHGAP33, LRRC46, MATN3, ASNS, SEMA4C, LRP11, CCDC121, CFAP96, PTPRH, KCTD20, ADAMTS1, CDK5R2, GPR55, SEMA4G, LRFN3, COL19A1, ZNF883, RND1, MAPT, SLC22A5, CADPS, ALCAM, DPAGT1, CLUL1, NELFE, TMEM145, ECE2, MYB, PATL1, UNC5B, CEP15, HGSNAT, BCL9, SEMA4F, ITIH5, PFAS, DDX60, CSNK1E, ITGA3, PARP4, SNAI2, LMF1, TM9SF1, PRIMA1, SCAMP5, MYO5A, RTL6, GRAMD4, SAMD5, KBTBD4, ANKRD52, SH2B3, HPSE, KCTD12, MAGEE1, PTPN18, SLC68A1, SPATA33, NCS1, NFATC2, DISP2, LENG9, ZFP37, BCAT2
